Paper: PMC4425045
Gene lists read by software from the paper's tables and supplementary files (Rummagene). Names were converted to human gene symbols, whatever the organism studied; row order is not kept.

Column: ijms-16-07723.nxml--Symbol
Caption: expression data were only confirmed for 11 genes (20% of the total selected genes) (**Table 2**)  Genes with altered expression, confirmed by qPCR, in the AT of obese prepubertal children compared to normal-weight childrenFold ChangeCES1TNMDLEPNPR3NQO1BHMT2CRYABAFF1ANXA1ITGB5CALCRL
Genes (11): CALCRL, BHMT2, AFF1, NQO1, ANXA1, NPR3, LEP, TNMD, ITGB5, CRYAB, CES1
